Gene lists read by software from the paper's tables and supplementary files (Rummagene). Names were converted to human gene symbols, whatever the organism studied; row order is not kept.

Genes (23): SELENOF, TXNRD2, SELENOK, DIO2, TXNRD1, SELENOH, DIO3, SELENOT, GPX2, MSRB1, SELENOS, SELENON, DIO1, GPX3, SELENOI, GPX1, SELENOP, SELENOO, GPX4, SELENOV, TXNRD3, SELENOW, SELENOM
Column: v1.xml-Table_1-Selenoprotein

Paper: PMC13793337
